Paper: PMC6354904 (part 6 of 6)
Gene lists read by software from the paper's tables and supplementary files (Rummagene). Names were converted to human gene symbols, whatever the organism studied; row order is not kept.

Column: 125_2018_4612_MOESM5_ESM.xlsx-EN-Gene_name
Caption: analogous manner for the stages shared between the protocols (ESM Methods; ESM Tables 6, **7**)  (XLSX 295 kb)
Genes (2027): A1CF AACS AAK1 AAMDC AARD AASS ABCA10 ABCA3 ABCA7 ABCA9 ABCB1 ABCB4 ABCC8 ABCG1 ABHD13 ABHD14A ABHD15 ABLIM3 ABTB2 ACADSB ACAN ACAP3 ACKR1 ACLY ACOT11 ACP5 ACSF2 ACSM3 ACTL6B ACVR1C ADA ADAM19 ADAMTS13 ADAMTS16 ADAMTS19 ADAMTS2 ADAMTS5 ADAMTS7 ADAMTSL3 ADAP2 ADARB2 ADCY1 ADCY2 ADCY3 ADCY5 ADCY6 ADCY9 ADGRA1 ADGRA2 ADGRF3 ADGRG1 ADGRG6 ADH6 AFF3 AGBL3 AGPAT2 AGRN AGTRAP AHCYL2 AIF1L AKAP11 AKAP5 AKAP7 AKR1C1 AKR1C2 ALCAM ALDH16A1 ALDH1B1 ALDH3A2 ALKAL2 ALKBH2 ALOX15 ALPK2 AMER3 AMOTL2 AMPD2 ANK2 ANKH ANKRD1 ANKRD13B ANKRD18B ANKRD36C ANKRD44 ANKRD6 ANKS1B ANKS4B ANLN ANO4 ANO5 ANO7 ANP32A ANP32E ANTXR1 ANXA10 ANXA4 AP3B2 APBA1 APLP1 APOA2 APOC3 AQP7 ARFGEF2 ARHGAP19 ARHGAP20 ARHGAP33 ARHGAP42 ARHGEF10 ARHGEF19 ARHGEF28 ARHGEF38 ARHGEF39 ARHGEF4 ARL6 ARNT2 ARPP21 ART3 ASAP1 ASB2 ASCL2 ASF1B ASIC1 ASIC2 ASPM ASTN2 ATAD5 ATF7IP2 ATG2A ATOSA ATP10B ATP1A1 ATP1A3 ATP1B1 ATP2A2 ATP2A3 ATP2B2 ATP6V0A1 ATP6V0D1 ATP6V0E2 ATP6V1A ATP6V1B2 ATP6V1C1 ATP6V1G2 ATP8A1 ATP9A ATXN7L2 AURKA AURKB AUTS2 B2M B3GALNT1 B3GAT1 B3GNT8 BAALC BACE2 BAIAP2L1 BAIAP3 BAMBI BARD1 BASP1 BAZ1A BBC3 BBLN BCAR3 BCL2L12 BCL2L2-PABPN1 BICC1 BICDL1 BIK BIN1 BIRC5 BLM BLOC1S4 BLTP3B BMF BMP4 BMPR1B BORA BRCA1 BRINP3 BRIP1 BSCL2 BSN BTF3 BTN2A2 BTN3A2 BUB1 BUB1B C14orf132 C18orf54 C1QL1 C1QL3 C1orf159 C22orf42 C2CD2L C2CD4A C3orf70 C3orf80 C4orf50 C5 C5orf24 C5orf34 C6 C8orf34 C8orf48 C8orf58 CA14 CA7 CABLES1 CACNA1A CACNA1B CACNA1C CACNA1D CACNA1E CACNA1G CACNA1H CACNA2D1 CACNA2D2 CACNA2D3 CADM2 CADM3 CADPS CALB1 CALB2 CALCOCO2 CALU CAMK2A CAMK2N1 CAMKV CARMIL3 CASP10 CASP7 CASR CBLN1 CBLN2 CBS CBX2 CBX3 CBX6 CCDC102A CCDC126 CCDC141 CCDC148 CCDC15 CCDC150 CCDC178 CCDC188 CCDC198 CCDC34 CCDC8 CCL2 CCNA1 CCNA2 CCNB1 CCNB2 CCND1 CCND2 CCNE1 CCSER1 CD101 CD200 CDC20 CDC25A CDC25C CDC42BPA CDC42EP1 CDC42EP3 CDC42EP4 CDC7 CDCA3 CDCA4 CDCA5 CDCA8 CDH11 CDH2 CDH23 CDH4 CDH6 CDH8 CDHR1 CDHR2 CDK1 CDK2 CDK4 CDK5R1 CDKN1C CDKN2A CDKN3 CDR2 CDT1 CEACAM1 CELA3A CELF2 CELF3 CELF4 CELSR3 CEND1 CENPE CENPF CENPH CENPK CENPM CENPU CENPW CEP15 CEP55 CERKL CERS6 CES4A CFAP107 CFAP221 CFAP263 CFAP65 CFH CFTR CGN CHAF1A CHAF1B CHDH CHEK1 CHEK2 CHGA CHODL CHRNA1 CHRNA3 CHRNA4 CHRNA5 CHRNB2 CHRNB4 CHST14 CHST15 CHST2 CHST3 CHST6 CHST8 CHSY1 CIBAR2 CIDEB CIROZ CISH CKAP4 CKB CKMT1A CKMT1B CKS1B CKS2 CLASP2 CLCN1 CLDN10 CLEC2D CLEC7A CLIP3 CLMN CLSPN CLSTN3 CLTCL1 CMIP CMPK2 CMTM3 CMTM7 CNGA3 CNGA4 CNGB1 CNIH2 CNN1 CNN3 CNP CNTN1 CNTN3 CNTNAP5 COL11A1 COL18A1 COL1A1 COL21A1 COL25A1 COL28A1 COL2A1 COL4A1 COL4A2 COL5A2 COL6A6 COL9A1 COL9A3 COQ10A CORO1A CORO2B CORO7 COXFA4 CPA2 CPAP CPEB2 CPEB3 CPEB4 CPNE4 CPT1A CRACDL CREBL2 CRISPLD1 CRMP1 CROCC2 CRTAP CRTC1 CRYBA2 CRYBG3 CSMD3 CSPP1 CSRNP3 CSRP2 CTDSPL CTNNA3 CTSH CX3CL1 CXCL5 CXCR4 CYBA CYLD CYP2C8 CYP2E1 CYREN CYS1 CYTIP DAAM1 DAB1 DAGLA DBF4B DCBLD2 DCC DCLK1 DCP2 DCTPP1 DDC DDX25 DECR1 DEK DENND4A DEPDC1B DEPTOR DHRS2 DHRS3 DHRS7B DIO1 DISP3 DKK2 DLC1 DLG2 DLG4 DLGAP2 DLGAP3 DLGAP4 DLGAP5 DLK1 DLL4 DLX4 DMXL2 DNAH1 DNAH12 DNAJA4 DNAJB5 DNAJB9 DNAJC12 DNAJC18 DNAJC6 DNASE1L2 DNASE2 DNER DNMBP DOCK10 DOCK3 DOK6 DONSON DOP1B DPCD DPEP1 DPF3 DPY19L1 DPYSL2 DRICH1 DSN1 DTL DTX4 DTYMK DUSP18 DUSP26 DUSP5 DUSP6 DUSP8 DZIP1L E2F1 E2F7 E2F8 EBF1 EBPL ECE1 ECT2 EDARADD EDEM2 EDEM3 EDN3 EDNRB EEF1A1 EEF1A2 EEF1B2 EEPD1 EFCAB5 EFEMP2 EFHD1 EFNA4 EHBP1 EID1 EIF2AK4 EIF4E3 EIF4EBP1 ELAPOR1 ELAVL2 ELF1 ELF5 ELFN1 ELMOD1 ELOVL4 ELOVL7 EME1 EME2 EMID1 EML5 EMP3 ENC1 ENHO ENO1 ENPP2 EPB41L2 EPB41L3 EPB41L4B EPHA5 EPHB3 EPHB4 EPHX1 EPHX3 EPOR EPS8 ERBB3 ERF ERGIC1 ERH ERICH5 ERMN ERN2 ERO1B ERVMER34-1 ESPL1 ESPN ESRRG ETFDH ETV4 ETV6 EVC2 EXT1 EZH2 F11R F3 F5 FABP3 FAM111A FAM131B FAM13C FAM162B FAM167A FAM171A1 FAM171B FAM174A FAM20A FAM222A FAM241A FAM78B FANCA FANCD2 FANCG FANCI FANCL FAT1 FAXC FBF1 FBL FBLN1 FBN3 FBXL4 FBXL7 FBXO32 FBXO34 FBXW7 FER1L5 FEV FFAR2 FGD4 FGD5 FGF12 FGF14 FGF17 FGF5 FGFR3 FGFR4 FGFRL1 FHL3 FHOD1 FHOD3 FIBIN FILIP1 FIRRM FITM2 FLCN FLRT2 FMN2 FMNL3 FNDC3B FNDC5 FNDC7 FNIP2 FOXM1 FOXN3 FOXO1 FOXP2 FRAS1 FRAT2 FREM1 FREM2 FRMD4A FRY FRZB FSCN1 FSD1L FSTL1 FSTL3 FTCD FUCA2 FUOM FYB2 FZD2 FZD7 FZD8 G6PC2 GAB2 GABBR2 GABRB3 GAD1 GALC GALM GALNT13 GALNT14 GALNT18 GALNT3 GAP43 GAS2L3 GAS7 GASK1A GASK1B GATA6 GATM GBA2 GCGR GCH1 GCLC GCLM GDAP1 GDAP1L1 GDF6 GDNF GDPD1 GFOD1 GFPT2 GFRA3 GINS1 GINS3 GINS4 GIP GIPR GJA4 GJC1 GLB1L2 GLIPR2 GLP1R GLS GLYCTK GMNN GNAI1 GNAO1 GNAS GNAT3 GNAZ GNG2 GNG4 GNG5 GP2 GPBAR1 GPC2 GPD1 GPM6A GPR137C GPR142 GPR158 GPR180 GPR68 GPRC5B GPRIN1 GPRIN3 GPSM2 GPX3 GPX7 GRAMD1B GRB10 GRIA2 GRIA4 GRIK3 GRIK5 GRIN3A GRIN3B GRK4 GRM3 GRM8 GSDME GSTM4 GSTO1 GSTP1 GTF2E2 GTSE1 GUCY1B1 GXYLT1 GYPC H2AC6 H2AX H2BC11 H2BC12 H2BC21 H2BC5 H4C16 H6PD HADH HAP1 HAPLN1 HAT1 HAUS1 HAUS4 HAUS5 HAUS8 HCFC2 HCN1 HCN3 HCN4 HDAC4 HDAC7 HDHD3 HEBP1 HECTD4 HECW1 HELLS HENMT1 HERC1 HES1 HES4 HES5 HEXB HEY1 HEYL HHAT HHEX HID1 HILPDA HIP1 HIPK2 HIPK3 HJURP HK2 HLF HMGA1 HMGA2 HMGB2 HMGCLL1 HMGN4 HMSD HNF1A HNRNPA1 HOGA1 HOPX HOXA2 HOXA3 HOXB3 HOXB4 HPCA HR HROB HS3ST5 HS6ST3 HSD17B14 HSPB1 HSPB8 HUNK HYCC2 IAPP ID1 ID2 ID3 IER3 IFFO1 IFFO2 IFITM10 IFNAR2 IFNGR2 IGDCC3 IGDCC4 IGF2 IGFBP1 IGFBP2 IGFBP5 IGSF21 IGSF9B IKZF2 IL11RA IL17RB IL23A IL6R IL6ST IMMP2L IMPA1 IMPG2 INA INCENP INKA2 INPP1 INPP4B INPP5J INS INSM1 INSYN2A IPO13 IQCB1 IQCN IQSEC1 IQSEC3 IRF2BP2 ISG15 ISL1 ISYNA1 ITGA1 ITGA5 ITGB5 ITIH1 ITPR1 JAG1 JAKMIP2 JAZF1 JCAD JPH4 KALRN KANK2 KAT2B KATNA1 KATNAL1 KBTBD6 KCNA2 KCNA3 KCNA6 KCNAB1 KCNB2 KCNC3 KCNC4 KCNG3 KCNH1 KCNH2 KCNH4 KCNH5 KCNH6 KCNIP1 KCNJ11 KCNJ16 KCNJ2 KCNJ3 KCNK13 KCNK17 KCNK9 KCNMA1 KCNN3 KCTD12 KDM7A KHK KIAA0408 KIAA0513 KIF11 KIF12 KIF15 KIF18A KIF18B KIF1A KIF20A KIF20B KIF21A KIF24 KIF26B KIF2C KIF3A KIF3C KIF5A KIF5C KIF7 KIFAP3 KIFC1 KIRREL1 KLF15 KLF9 KLHDC8A KLHL2 KLHL29 KLHL35 KLHL42 KMO KMT2D KNSTRN KNTC1 KPNA5 KRT18 KRT8 KSR2 KY LAMA1 LAMA4 LAPTM4B LASP1NB LCOR LCORL LCTL LDHB LDLRAP1 LEF1 LEFTY1 LFNG LGALS12 LGI3 LHFPL6 LIF LIG1 LIG4 LIMCH1 LIMD1 LIN28A LIN7A LIN7C LIPA LMBRD2 LMCD1 LMNB1 LMNB2 LMO1 LMO2 LMX1A LMX1B LPAR3 LRFN2 LRP1B LRP2 LRP4 LRP8 LRRC31 LRRC4 LRRC66 LRRC8C LRRCC1 LRRN1 LRRN4 LRRTM3 LRTM1 LSAMP LSM2 LSM4 LSS LUZP1 LYAR LYPD6 LYPD6B LYSMD2 LYST LZTS2 MACC1 MACROD2 MAD2L1 MADD MAFA MAFB MAFK MAGI1 MAGI2 MAGOH MALL MAML2 MAN1A1 MAN2A1 MANEAL MAP1A MAP1B MAP2 MAP3K12 MAP6 MAPK10 MAPK11 MAPK3 MAPK8IP1 MAPRE3 MARCHF11 MARCHF8 MAST1 MAST3 MAST4 MAT2B MBOAT2 MCAM MCF2L MCM2 MCM3 MCM5 MCM6 MCM7 MCOLN1 MCTP2 MDFI MDGA1 MDK MED30 MEGF10 MEGF11 MELTF MEOX1 MEST MET METRNL METTL21A METTL24 MEX3D MFAP2 MFGE8 MFSD6 MGAT4A MGME1 MICAL1 MICU3 MIGA1 MINDY1 MINDY3 MIS18BP1 MIX23 MKI67 MLXIPL MME MMP17 MMUT MN1 MND1 MNS1 MNX1 MOB1A MOB1B MOXD1 MPP2 MPZ MRC2 MRE11 MRGBP MRGPRF MRPL11 MRPL16 MSH6 MTBP MTCL3 MTMR6 MTMR7 MTSS1 MTSS2 MTUS2 MUC3A MVK MXD1 MXD3 MYBL2 MYCBP2 MYH11 MYH8 MYL12A MYL4 MYL7 MYO15B MYO16 MYO1A MYO1B MYO5A MYO5C MYO7A MYO7B MYT1 NAALADL1 NACA NACAD NACC2 NAP1L1 NAP1L5 NAPB NASP NAV1 NAV3 NBEA NCAM1 NCAN NCAPD2 NCAPG NCAPH NCKAP5 NDC1 NDC80 NDE1 NDRG4 NEBL NECAP1 NECTIN1 NECTIN2 NECTIN3 NEDD9 NEK2 NEK5 NELL1 NEMP1 NEMP2 NES NETO1 NEURL1B NEURL3 NEUROD1 NEUROD4 NEXN NFAM1 NFASC NFATC1 NFE2 NFE2L3 NFIB NFIL3 NFIX NFKBIA NHERF4 NIBAN1 NID1 NIF3L1 NINJ1 NKD2 NKIRAS1 NLRP1 NME4 NMNAT2 NMRAL1 NMRK2 NMT2 NNMT NOG NOL4 NOP53 NOTCH1 NOTCH2 NOTCH3 NPC1L1 NPM1 NPM3 NPPC NPTX2 NQO2 NR3C1 NR5A2 NR6A1 NRARP NRM NRP1 NRXN2 NSF NSG1 NSMCE1 NT5C NT5C2 NTM NTRK2 NUDT1 NUDT19 NUF2 NUP37 NUSAP1 NUTF2 NXPE3 NXPH1 NXT1 OBI1 OGFRL1 OIP5 OLFML2A OMA1 ONECUT2 OPCML OPN3 OPRD1 ORC1 ORC6 OSBPL6 OST4 OTUD1 OTULINL P4HA1 PABPC1 PALM2AKAP2 PANK3 PAPSS1 PAQR5 PAQR9 PARD3 PARD3B PARD6G PARM1 PARP4 PARP6 PARPBP PARVB PAX4 PAX6 PBK PCDHAC1 PCDHAC2 PCLAF PCLO PCNA PCNT PCP4 PCSK2 PDE10A PDE2A PDE3A PDE3B PDE4C PDE4DIP PDE5A PDE8B PDGFA PDGFD PDLIM3 PDZD2 PDZK1 PELI3 PEPD PEX5L PFAS PFKFB2 PGM5 PGR PHF19 PHGDH PHLDA1 PHLDB1 PHYHD1 PI15 PI4KA PIANP PIERCE1 PIF1 PIK3AP1 PIM1 PIMREG PIP4P2 PIP5K1B PIPOX PITPNM2 PKD1 PKDCC PKHD1 PKIA PKN3 PKNOX2 PKP4 PLAAT5 PLAGL1 PLCB4 PLCD1 PLCG2 PLCL1 PLCL2 PLCXD3 PLD1 PLD3 PLEKHA1 PLEKHA4 PLEKHA6 PLEKHF2 PLEKHG4B PLK1 PLK4 PLOD1 PLPP2 PLPPR3 PLPPR4 PLPPR5 PLXNA2 PLXNC1 PMEL PMFBP1 PMP22 PNMA1 PNPLA7 POC1A POC1B PODXL PODXL2 POGLUT3 POLA2 POLD1 POLD3 POLE POLE2 POLE3 PON1 PON2 POP5 POU2AF1 POU2F2 POU4F2 PPARGC1A PPFIA2 PPIH PPM1E PPM1H PPM1J PPM1L PPP1R14C PPP1R17 PPP1R1A PPP1R2 PPP1R3C PPP2R5B PPP3R2 PPP6R1 PRC1 PRDM5 PRDX1 PREPL PRICKLE1 PRICKLE2 PRIM1 PRIM2 PRKAG2 PRKAR2A PRKCB PRKCD PRKCE PRKCG PRKCH PROC PROCR PROS1 PROSER2 PRR11 PRR18 PRSS35 PRUNE2 PSD PSD3 PSMC3IP PSMF1 PSRC1 PTCH2 PTCHD4 PTGDR2 PTGER2 PTGFRN PTGIS PTHLH PTN PTPN3 PTPRF PTPRN PTTG1 PTX3 PUS7 PXMP2 PYROXD1 QDPR QKI QPCT QSOX1 R3HDM1 RAB15 RAB27A RAB29 RAB30 RAB32 RAB34 RAB39A RAB3B RAB3C RAB3IL1 RAB42 RAB4A RAD54B RAD54L RALGPS1 RANBP1 RAP1B RAP1GAP RAPGEF5 RAPH1 RARRES2 RASGEF1B RASGRF1 RASGRF2 RASGRP1 RASL11B RASSF4 RASSF6 RBFOX3 RBL1 RBM20 RBM24 RBPMS2 RCAN2 RCAN3 RCBTB1 RCC1 RCC2 RCN1 RCN2 RCOR3 RDH12 REEP1 REEP2 REEP3 REG1A RESF1 REST RET RETREG1 RFC2 RFC4 RFC5 RFK RFPL2 RFTN2 RFX3 RFX6 RGCC RGMA RGP1 RGS17 RGS22 RGS3 RGS7BP RHBDD2 RHNO1 RHOBTB2 RHOC RHOH RHOJ RHOU RHOV RHPN1 RIBC2 RILPL1 RILPL2 RIMKLA RIMS2 RIMS4 RIOX2 RIPK2 RIPK4 RMI2 RNASEH2A RNASEH2B RND1 RNF11 RNF122 RNF145 RNF181 RNF182 RNF8 ROBO2 ROR2 RORB RPA1 RPA3 RPIA RPL10A RPL11 RPL12 RPL13 RPL14 RPL18A RPL19 RPL23 RPL23A RPL26 RPL27 RPL27A RPL29 RPL30 RPL31 RPL32 RPL34 RPL35 RPL35A RPL36 RPL37 RPL37A RPL38 RPL39L RPL4 RPL5 RPL7 RPL8 RPL9 RPLP2 RPP25 RPS11 RPS12 RPS13 RPS14 RPS15 RPS15A RPS16 RPS18 RPS19 RPS2 RPS20 RPS21 RPS24 RPS25 RPS27 RPS27A RPS29 RPS3A RPS6 RPS6KL1 RPS7 RPS8 RPSA RRBP1 RRM1 RTF1 RTKN2 RTN1 RTN2 RTN4R RUBCN RUBCNL RUFY3 RUMY4 RUNDC3A RUNX1T1 RYBP RYK RYR2 SACK1G SACS SAE1 SALL1 SALL4 SAMD13 SAMD3 SAMHD1 SAMSN1 SAPCD2 SAR1B SARM1 SAXO2 SAYSD1 SC5D SCAMP1 SCAMP5 SCARF2 SCG3 SCG5 SCGN SCN1A SCN3B SCN7A SCN8A SCNN1G SDK1 SEC14L5 SEC24D SEL1L3 SELENOH SELENOW SEMA3E SEMA5A SEMA6B SERINC1 SERINC2 SERINC5 SERP2 SERPINA1 SERPINA3 SERPINA4 SERPINA5 SERPINB9 SERPINF1 SERPING1 SERPINH1 SERPINI1 SERPINI2 SERTAD2 SERTAD4 SESN3 SESTD1 SEZ6 SEZ6L2 SFMBT1 SFMBT2 SFRP5 SGCB SGCD SGO1 SGPP1 SGTB SH2D3C SH3BP4 SH3BP5 SH3GL2 SH3GLB1 SH3TC1 SHC3 SHISA6 SHISAL1 SHISAL2B SHMT1 SIDT2 SIGLEC15 SIM1 SIPA1 SIPA1L2 SIRT2 SIX2 SIX4 SIX5 SKA1 SKA3 SKOR2 SLBP SLC15A3 SLC16A1 SLC16A12 SLC16A8 SLC17A6 SLC17A8 SLC17A9 SLC18A1 SLC18A2 SLC19A1 SLC22A3 SLC22A8 SLC24A2 SLC24A4 SLC25A12 SLC25A15 SLC25A21 SLC25A46 SLC29A1 SLC29A4 SLC2A10 SLC2A13 SLC2A14 SLC30A8 SLC35F4 SLC36A4 SLC37A1 SLC38A11 SLC41A2 SLC43A2 SLC43A3 SLC44A3 SLC44A4 SLC45A3 SLC4A10 SLC4A4 SLC4A8 SLC6A15 SLC6A18 SLC6A19 SLC6A6 SLC6A9 SLC7A2 SLC7A8 SLC9B2 SLCO2A1 SLF1 SLFN13 SLIT2 SLIT3 SMAD6 SMARCA2 SMC2 SMC3 SMC4 SMIM13 SMIM29 SMO SMPD1 SMPD3 SMPDL3A SNAI3 SNAP25 SNAP91 SNAPIN SNCAIP SNED1 SNPH SNRPA SNRPD2 SNRPE SNRPF SNRPG SNX18 SNX25 SNX29 SNX30 SNX32 SOCS2 SORBS3 SORCS3 SORD SOST SOX13 SOX5 SOX6 SOX9 SPAST SPC24 SPC25 SPDEF SPECC1 SPEF2 SPHK1 SPIB SPINK1 SPOCK3 SPR SPRED3 SPRY1 SPSB4 SPTB SPTBN1 SPTBN2 SQOR SRD5A1 SRGAP3 SRRM4 SS18L1 SSC4D SSPN ST6GAL2 ST6GALNAC5 ST8SIA3 ST8SIA4 ST8SIA5 STAMBPL1 STAR STARD13 STARD4 STARD9 STAT1 STAT4 STIL STK17A STK3 STK32A STK32C STMN2 STMN4 STRC STUM STX12 STX1A STXBP1 STXBP5L SUCLG2 SULT1C2 SULT1E1 SURF4 SUSD4 SV2A SVIP SVOP SYDE1 SYN3 SYNDIG1 SYNDIG1L SYNJ1 SYNJ2 SYNPR SYT13 SYT14 SYT17 SYT2 SYT4 SYT5 SYT6 SYT7 TAC1 TACC3 TAFA2 TANC2 TAOK3 TAPT1 TATDN1 TBC1D31 TBCC TCF7 TCIM TCN1 TCTA TDRKH TEAD2 TECPR1 TEDC1 TENM2 TENM3 TENT5A TERF2IP TESC TFPI2 TFRC TGFB1 TGFB1I1 TGFB2 TGFBR2 TGFBR3 TGIF1 TGIF2 THEMIS2 THSD7A THY1 TIMP4 TJP1 TLNRD1 TLR2 TLR5 TM4SF1 TM4SF4 TMCC2 TMCC3 TMED8 TMEM106C TMEM108 TMEM121B TMEM123 TMEM132B TMEM132D TMEM135 TMEM141 TMEM163 TMEM169 TMEM175 TMEM178B TMEM184A TMEM196 TMEM198 TMEM200A TMEM200B TMEM218 TMEM221 TMEM233 TMEM243 TMEM256 TMEM258 TMEM63A TMEM65 TMEM72 TMEM74 TMEM86B TMEM92 TMOD1 TMOD2 TMPRSS11E TMPRSS3 TMPRSS6 TMSB10 TMTC1 TMX4 TNFAIP2 TNFRSF10B TNFSF10 TOGARAM2 TOLLIP TOM1L2 TONSL TOP2A TOX TP53 TP53AIP1 TP53INP1 TP53INP2 TP73 TPBG TPD52 TPD52L1 TPGS2 TPH1 TPK1 TPM2 TPM4 TPPP TPX2 TRAIP TRAK1 TRIB1 TRIM2 TRIM23 TRIM3 TRIM45 TRIM46 TRIM5 TRIM59 TRIP6 TRIQK TROAP TRPA1 TRPM3 TRPS1 TSHR TSPAN18 TSPAN2 TSPAN5 TSPAN8 TSPYL4 TSSC4 TSSK6 TTBK1 TTC22 TTC23 TTC39A TTF2 TTLL10 TTN TTYH1 TUB TUBA1B TUBA4A TUBB TUBB1 TUBB2A TUBB3 TUNAR TXK TXNDC16 TYRO3 UBE2C UBE2QL1 UBE2T UBL3 UBR3 UGDH UGT2A3 UGT3A1 ULK3 UMODL1 UNC13B UNC5D UNC79 UNC80 UNC93B1 UNG USH1C USH2A USP18 USP28 UXS1 VAC14 VAV3 VCAN VEGFC VGLL4 VLDLR VPS13C VPS37A VWA5A VWA5B1 VWA5B2 WASF3 WDHD1 WDR17 WDR7 WDR72 WDR76 WDR91 WFIKKN1 WFS1 WNK2 WNK4 WNT16 WSCD2 WWC2 XKR4 XKR7 XRCC3 XRN1 XYLT2 ZBTB41 ZBTB7C ZDHHC14 ZDHHC22 ZFHX2 ZFP36L1 ZFP36L2 ZHX2 ZHX3 ZMAT4 ZNF114 ZNF160 ZNF217 ZNF219 ZNF365 ZNF385D ZNF530 ZNF581 ZNF665 ZNF704 ZNF732 ZNF850 ZNF90 ZNRF2 ZPLD1 ZSWIM5 ZSWIM8 ZWINT ZZEF1
